Source: Rummagene, which extracts columns of genes from supplementary tables. Genes are given as human symbols even where the study used another organism, and not in the table's order.

Genes (11): AQP1, PROX1, CD34, KDR, PECAM1, FLT4, CDH5, EMCN, PLVAP, LYVE1, TEK
Column: VB-23-0014.nxml-Table_1-Marker

Genes (886): FURIN, TM9SF2, JCAD, AFAP1L2, FAM107A, RBM38, TAX1BP3, EXT1, CDC42, DOCK6, TMED9, LMO7, RNF144B, TRAK1, ATP2A2, MGP, DOCK1, ENPP2, PTPN14, EIF2AK4, IFI27L2, TM7SF3, GTF2I, SELENOM, BST2, ROCK1, KIF26A, MYH11, IL32, CCDC88C, STK24, GPX3, MAP4K3, WDFY3, FKBP9, VASH1, MX2, APBB2, FLNA, RALA, CAV2, ENO2, PALLD, PLCB4, KCTD12, MYEF2, SPOCK1, DDX60L, CSRP1, SYNJ2, PDZD2, TSPAN3, TNFRSF12A, ARID5A, THSD7A, TMEM47, NDUFA7, VMP1, HIF3A, SEMA3F, CLIC5, YWHAH, KLHL5, SOX6, HERPUD1, CNOT12, ADAM17, PTTG1IP, PLS3, SSUH2, SELENON, RNF5, PCMTD1, SOX13, FBXO34, PHACTR4, CPXM2, OCLN, ATL3, PARP14, MTMR11, MSX1, SLC8A1, IFIT1, HMCN1, LDLR, AP3M2, RETREG1, TUBA1A, IFI27, LIMS1, BNIP2, TUBA4A, GLUL, NCK1, HTR4, DHRS3, IQGAP1, RAMP2, H2AZ2, ARL5A, CYBRD1, NCKAP1, PRDM16, DOCK9, RTL8C, SERPINE1, MICOS10, BMP6, TSPO, SLC6A6, PECAM1, SDF4, TNFAIP8, FNDC3B, PSORS1C1, AAK1, DUSP8, HES4, NPTXR, EVA1C, SPRY1, SH3RF2, TLN2, NDUFS5, CCNYL1, ARL6IP5, PPT2, ROCK2, HTRA1, DICER1, BAG3, SPTAN1, HBA2, C1orf226, DAP, CTSZ, ATP2A3, IFI44L, LGALS1, IFITM2, APOL3, ADAMTS1, GAS2L1, CYYR1, CXCL2, RHOA, ZEB1, PPA1, SNX6, LTBP1, MAP4, GNB1, SAV1, TMX4, NEBL, SSTR1, C6orf89, WDR1, ATP6AP2, WWC2, NBEAL2, ZYX, DDAH2, MCAM, TCF7L1, UTRN, DBN1, TMEM160, COL8A1, GPRIN3, KPNA2, INKA1, DGKE, ICAM2, FILIP1L, UBL5, RAB31, SH3BGRL3, KCNN3, HYAL2, GPRC5B, FBLN5, PLPP1, VAT1, ERC1, ST8SIA6, PIK3C2B, DBI, DDIT4, ADARB1, TLE5, MT1E, UNC5B, EXOC6B, S100A13, WEE1, DENND3, SHISA5, MYO5C, IFI35, RHOC, ATP5MC3, FGD5, SOS1, NPTN, MYL6, NQO1, SRP14, CDC42BPA, FOSL2, SHKBP1, ITGAV, ARPC2, COX17, PTMA, CD44, SMC6, MTURN, H3-3A, CRIP1, LRRC8C, CDC37, NICOL1, GNAS, SMG1, EPHA4, RAB2A, PIK3IP1, TXNL4A, TXNIP, SLFN5, CAPZA2, MAP7D1, PCSK5, DYNC1LI2, EFNB2, GNB2, PTPN12, CAVIN1, IFNAR1, ENPP4, ERG28, BSG, CFLAR, TTLL7, GLUD1, CNN1, MIDN, ARPC1B, PET100, PSIP1, MECOM, LRP6, KLF6, AMD1, L1CAM, MT2A, PLXDC2, CSNK1A1, ORAI1, FEZ2, IRF9, SENP7, IFIT5, UBE2B, JAG1, C19orf33, ABR, CPNE2, PGM2L1, EPHA3, ADGRA2, MYC, TOX, ARHGAP24, SET, TIMP3, CDC50A, RAB11B, PRDX1, CSNK2A2, ADGRL4, SH3PXD2B, TRABD2A, MRC2, NAA10, IFIT3, HEG1, ADAR, LMCD1, USP54, SOX17, FBLIM1, ECE1, EPS8, SGK1, CFAP36, DSTN, FBN1, INPP5K, AQP1, OPTN, ADAMTS6, SELENOW, GIMAP1, FGF18, CXCL12, MYO5A, ACTA2, SHROOM4, RAPGEF1, S1PR1, ISG20, SCN11A, CRK, ULK1, ITPRID2, ATP6V0E1, SERPINE2, SPECC1, TOX2, ARL15, UQCRQ, FRMD4A, FADS3, EHBP1L1, ARHGAP31, ITSN2, PODXL, PTPRB, VOPP1, IFIT2, PALMD, FLYWCH2, DLGAP4, EIF4G1, B4GALT1, TIE1, USHBP1, FILIP1, UQCR11, EIF2AK2, GADD45A, FAM20A, PTPRG, CCN1, LYL1, ADAM15, MSI2, ARHGEF12, EFCAB14, CALM1, NIN, SYT11, DHH, SUN2, TPM2, MANSC1, OSTM1, MTPN, AFDN, EDIL3, LAP3, SORBS2, SLC5A3, WIPF3, CAP2, ESAM, ELOVL5, ABI3BP, ADRA2C, ANK1, TNFRSF1B, BTNL9, CD58, SP100, ARGLU1, DPP7, MAST4, STMN1, CD109, CFL1, S1PR4, KIF13B, GABARAPL2, HSPA2, CAT, C1orf21, STK38L, ANKRD28, MRAS, PDLIM5, FN1, MOB2, ALCAM, AZIN1, NFIX, CX3CL1, MAP1LC3B, PSAP, FRYL, CD99, UBL7, MALL, SKIL, GAS6, GCH1, IFITM1, JADE1, CDK17, NDUFA13, CTNNB1, CEBPB, KIAA1671, SYT1, CCDC6, SHOC2, CALD1, CD93, AGPAT1, HSPG2, RASL10A, GIPC2, PKIG, GJA4, RAPGEF3, BTBD7, MMP2, CDC42EP3, ENO1, HEBP2, CTSS, HOMER3, MGLL, TP53I11, CYB5A, ZNFX1, NOTCH4, PDCD4, MAML1, HMOX2, MYO1C, ARRB1, RTN4, TANC2, CCN2, PMEPA1, MYCT1, TMTC1, IFIH1, STING1, GFOD1, STARD9, RGS5, TBX3, CAV1, SCD5, ARL6IP1, DGKA, PLCG2, CAVIN3, S100A4, DDX24, ITGB5, LIMA1, GARRE1, ACTN4, KLF3, FHL1, FAM89A, TMEM63A, S100A6, RRAS, PYCR2, CARD16, RNASE1, NFIC, A2M, GABARAPL1, CD46, DEPP1, PELI1, MPPED2, CRIP2, FRMD4B, GNG5, WNK1, IGFBP3, TBCB, TMEM233, OCIAD2, SGIP1, GUCY1A1, PTEN, PIGT, PI16, SULF1, TUBA1C, RGS3, JAG2, FGF2, CSPP1, ARL2BP, TXNRD2, TM4SF1, EFNB1, SORT1, MYH9, COX5A, PLCB1, GJA5, ZBTB38, TCEAL3, DEPTOR, LRRFIP1, NDUFC2, TCIM, PREX1, SMAD2, CIB1, CLDN15, GLIPR2, PCDH1, BMX, KCNJ12, TMC7, NTHL1, TES, PKN3, LEPROTL1, HSPA5, HEY1, SERPING1, IGF2, ARHGAP4, TMEM43, PLEC, PTGIS, ABL2, CAPRIN2, ELOVL1, ANXA3, FBLN2, AKAP13, AIF1L, WARS1, TAGLN2, UBE2H, TPM4, RALB, MMP28, GIMAP4, CALU, NES, ATP13A3, CNOT6L, CTNNA1, MRPS6, NHSL2, SLFN11, PTP4A2, RIOK3, SWAP70, HSP90B1, S100A11, FADS1, PPIC, FKBP1A, CNDP2, XAF1, MAP3K11, MXRA7, ATRX, LPP, ATP8B2, CRYBG3, EDN1, TSPAN2, MYO1E, ITGA5, GIMAP8, ARPC5L, TUSC3, HIP1R, FGL2, CD34, MT1M, JAM2, PFN2, ATP5F1E, CCDC12, LTBP3, RASGRF2, CD320, LRRC8A, NOS3, PGRMC2, BCL6B, GOLIM4, LAMP1, CCNY, TCF4, FDFT1, MRPL33, IL3RA, FAM124B, HABP4, HSPA12B, PRKX, ANKRD29, CLMN, MEX3C, AGRN, ADD1, ISG15, DNAJB4, APLP2, MAP1B, CCDC186, FLNC, ATP1A1, GNAQ, SLC44A1, NAV1, ATOX1, DGLUCY, NTRK2, ZEB2, CAPNS1, IFI44, GCNT1, RHOB, LAPTM5, ITPR2, NUDT14, FLII, EIF5B, TAX1BP1, TCF12, PRRT1, LIMS2, MGAT4B, NHERF2, CD81, CTSB, PDLIM7, SMC4, SYNPO, ANO6, TMEM120A, TMEM127, WLS, SMARCA2, PPP1R14B, IFITM3, IFNAR2, TMEM100, IL11RA, ATOSA, PLLP, SPATA13, CHMP2A, KRT19, CLIC4, S100A10, DDX60, MVP, PTGER4, TAGLN, MXD4, TMEM140, MX1, SLC12A2, EIF4G2, CAMK1D, PTK2, TMEM50A, CPNE8, PFN1, BGN, PPP1R3B, TMEM178A, DPYSL2, BCAM, SLC60A1, STX12, FAM120A, FABP5, FLNB, SMCHD1, DIAPH2, MEF2A, B3GALNT1, BMP2, ATP6AP1, PTPRM, VEGFC, RSAD2, KITLG, ATP8A1, UBALD2, ARHGAP23, ARHGAP17, PARP9, STOM, EPAS1, ELMO1, KCNJ2, ITGB1, EEF2K, RAP2A, HSD17B12, MCTP1, FMNL3, OAS2, TMOD3, TSPAN9, SLC16A14, DENND11, SLK, EHD2, TBC1D1, CGNL1, COL21A1, ZDHHC20, HSPB1, TMEM184B, TIMP2, IFI6, CYB561, MRPL17, CCSER2, PIM1, EMP2, RIGI, RDX, MTUS1, PDLIM4, CITED4, SAMD9, YWHAB, LASP1, SHE, HCFC1R1, MIEN1, AOPEP, ARPP19, TANC1, LTBP4, RPS6KA5, PDCD6IP, ATP5ME, HEY2, TGFB1, CEP85L, ATP1B3, RNF11, AQP7, LCN6, RIN2, GCHFR, PDGFB, LPCAT2, MIB1, DAAM1, CLDN5, C8orf33, MAGT1, MAPK3, PLAC9, TRIM47, NSG1, DIXDC1, FEZ1, HBB, ZFYVE21, HIP1, DIPK1B, MAP2, ACTR3, LGALS9, MSRB3, REST, LTC4S, ELN, SLC48A1, NEDD9, MMP15, PLP2, SULF2, SETBP1, SYNE2, SEMA3G, GSN, SOX18, ASS1, F11R, SOCS3, VCL, GIMAP7, ARHGEF2, CDIP1, GNAI2, PNP, CLDN10, TMSB10, UACA, TGOLN2, TRIM2, MYOF, LSM7, FUT8, NPR1, SMAD3, KIF5B, APP, SNX18, SH3GLB1, RB1, MGAT1, DST, GLIS3, BCR, IRF6, MYL9, KCNN4, CLTB, ACTB, SH3BP4, DYNC1I2, LRRC32, DPYSL3, CTBP2, CDH13, THY1, AK1, SYNGR2, SEC11C, FEM1C, PRXL2C, PLXNA2, KRT10, FOXN2, GBE1, RAC1, ITGA3, MYLIP, PPP1R14A, COBLL1, CDH5, CCDC88A, MSN, TRAPPC2L, AHNAK2, CCDC3, MET, ACE, CTTNBP2NL, ATP5PF, LEPR, NOS1AP, MMRN2, HERC2, CMKLR1, RFTN1, BLOC1S1, PMVK, AKR1B1, LAMP2, TECPR1, NFAT5, HPCAL1, SRGN, ARPC5, SLITRK4, PDGFD, ACVRL1, THBS1, SSBP4, TNS1, NKAIN2, CRYAB, TM6SF1, EMP3, BCL2L1
Column: supplementary_table_1.xlsx-DEG_All_clusters-All_clusters_compared_with_each_other; supplementary_table_1.xlsx-DEG_All_clusters-Unnamed_8

Genes (399): HEY1, MYC, PFN2, TIMP4, XAF1, MTUS1, PCMTD1, TIE1, FEM1C, CLEC2B, SOCS2, TCF4, PPP1R14A, ETS1, FABP4, ABCB1, HERPUD1, LSR, ANKRD28, SULF2, ELOVL7, PTPRM, FNDC3B, MLEC, HERC2, SPARCL1, CGNL1, ENAH, GIMAP4, PTPN12, ITGA1, JCAD, CDH24, ZBTB16, CARHSP1, ALPL, GNG11, NQO1, CITED4, FLNC, CCNY, YWHAH, EFCAB14, LNX1, CAV1, LAP3, PKIG, LPCAT2, ESAM, PRDM1, MRPL33, CRYBG3, EFNB1, FBLN2, CCN2, DIAPH2, PNP, FAM43A, BTG1, OCIAD2, RALB, PRXL2C, PKN3, GARRE1, RUNDC3B, TMEM178A, STK10, CPNE2, AFAP1L1, LMCD1, ACACB, PCDH1, TIMP3, USHBP1, NTN4, MAGI1, FAM107A, INHBB, SYT1, GLUL, ETS2, ARL15, NR5A2, VSIR, SRP14, TCIM, F8, RASGRF2, SWAP70, IFITM2, RPIA, KLF3, SLCO2B1, RPGR, PGF, NPDC1, FGF2, BSG, COL4A1, GPIHBP1, PLS3, JAM2, AHNAK2, HIF3A, AQP7, PHLDA1, MAP1LC3B, MAP4K3, GPR146, SYNE2, CDC42EP3, GIMAP8, RAPGEF3, LGALS9, RRAS, MCF2L, MCC, AIF1L, VEGFC, AQP1, TNFSF10, MEF2C, FAM110D, TSPAN2, TP53I11, ANKRD29, KLHL5, NHERF2, SERPING1, MYO5C, DIPK2B, FKBP9, FBLN5, CTNNB1, TMEM204, NEDD9, A2M, PODXL, STOM, DST, PLCB4, TXNIP, CD34, COBLL1, MRTFB, PRKX, IGFBP3, LUZP1, LEPROTL1, PIK3R3, KIAA1671, IFITM1, RBM17, CYYR1, TMEM273, PCSK5, ANGPT2, BST2, FAM124B, KNOP1, ARHGAP18, KCNJ2, PRMT1, PAWR, ENPP2, IFI16, CD320, CX3CL1, AVPR2, LRRC8A, MEF2A, ERC1, FILIP1, FAM89A, IFIT3, RGCC, EHD4, HLA-DMB, BCAM, MGAT1, VASH1, CARD16, GJA1, CAVIN1, HBA2, TM6SF1, CNOT6L, PPP2R2A, PECAM1, ST6GALNAC1, COL15A1, GFOD1, C1orf54, IGFBP7, HOXD9, HIP1, BTNL9, SEC14L1, CCDC85B, TMSB10, STMN1, MSRB3, YPEL3, MAST4, GIMAP1, CTTNBP2NL, AKAP13, RESF1, CPM, MAP1B, TSPAN15, CRIP2, IL32, EPHA4, HSPA12B, GNAS, ARPC5L, PLCB1, NOTCH4, ACVRL1, MYO1B, SMAD1, INSR, LXN, DEPTOR, LRRFIP1, CCDC88C, SPRY1, SMIM10, TNFRSF1B, DGKE, UACA, TSPAN13, CAVIN3, ITPR2, C2CD4B, IGF2, CLIC4, GIMAP7, MGST2, THSD7A, CLIC5, PLVAP, MYCT1, ACTN4, TNFRSF4, ZEB1, NIBAN2, COL21A1, PLLP, ADAMTS6, RBP7, DSP, SOX17, HEG1, ADGRG1, HBB, EPAS1, B3GNT2, DACH1, UBE2J1, SLC16A14, EGLN1, TECPR1, GYPC, PDGFD, RAPGEF2, FABP5, ZFAND5, ITGB1, RNASE1, CD300LG, MSX1, PDGFB, ARRDC3, CDH13, KITLG, ASS1, NCK1, ITPRID2, MCTP1, CEP68, IFI44L, USP54, GNAI2, NIBAN1, GAS6, CLDN5, NAV1, LEPR, ARPC2, ADGRL4, ADIPOR2, MAP4, CDC42BPA, ADM5, FAM13C, ATOH8, RPS28, RCAN2, ACE, SLC39A10, PTP4A3, S1PR1, SMARCA2, MET, UTRN, SLFN5, IFI27, LPAR6, DHRS3, FLT1, UBE2H, EDN1, SRGN, PLAC9, PTPRB, FRMD4A, B3GNT5, LRRC32, HLA-DRB5, HIP1R, RGS3, UBALD2, ANXA3, KDR, CNDP2, H3-3A, VWA1, LDLR, APLP2, MYL9, PTMA, FRYL, APBB2, SOX18, CFD, MECOM, RSU1, CDC37, TBC1D1, SELENOW, ICAM2, PTPRG, IFI6, GADD45A, AFAP1L2, MGLL, TAF1C, AFDN, CDH5, SOS1, CPEB4, RAMP2, C1orf115, EDNRB, S100A16, CXCL12, RNF125, JAG2, NRN1, PPA1, RAC1, GMNN, GJA5, ABHD17A, IL3RA, SOCS3, HRH1, RHOB, RDX, RASGRP3, SORBS2, RHOC, ADAM15, RFTN1, LIFR, NES, IFIT1, TRIM16, SGK1, ITGA6, DEPP1, AKR1B1, CPNE8, SEMA3G, CTSH, WNK1, SYT11, LCN6, PPARG, DIPK1B, GPRC5B, HSD17B11, ADCY4, GSN, APOD, IQCK, ARHGAP24
Column: supplementary_table_1.xlsx-DEG_All_clusters-Unnamed_16; supplementary_table_1.xlsx-DEG_All_clusters-Unnamed_24

Genes (350): LAMA5, ANKRD29, HSD17B11, AQP1, FAM89A, FRMD4B, NRP1, HLA-DRB5, FLI1, IGFBP7, FGR, PLCB1, LHX6, C2CD4B, CACHD1, FZD4, XRN2, AGPAT2, RPS23, KRT7, PNP, FBL, RPS19, RPS10, NIBAN2, PRSS23, SH3BGRL2, VCAN, OTULINL, HIP1, TACR1, DNM3, PLVAP, TSPAN7, PCDH19, MEX3C, MYO5C, LTBR, OCIAD2, PTK2B, PABPC1, ASPH, FBXO34, SLCO2B1, GJA1, MEOX1, MAP3K8, PTP4A3, IL3RA, DBN1, LPAR6, MYH9, EVL, A2M, EHD4, RPL12, SLC38A1, RPS3, CD74, NAMPT, SERBP1, RPL10A, PCDH1, WNK1, GGT5, TMTC1, HLA-DQB1, NTN4, HLF, CCDC69, CCDC3, SMIM10, EIF3E, ITPRID2, CPXM2, GIMAP6, HMGB2, ARPC1B, C1orf115, SMAGP, EGLN1, PTPRB, BSG, RPL26, CLEC2B, BDKRB2, MGLL, PHLDA1, RPL28, TMEM273, BCAM, RPGR, GPRC5B, COL15A1, MAP1LC3B, RUNDC3B, NUAK1, ST6GALNAC1, RNF125, NPDC1, PTPN5, TMC6, ABCB1, CCN2, EPS8L2, CLDN5, RAPGEF3, RASAL2, IFI16, GYPC, CSRP2, HNRNPA1, HLA-DQA1, RPL34, PPP2R5A, JAG2, CLDN11, CDC42EP3, ETS2, EDN1, SOCS2, RACK1, PDE2A, GNG11, MCTP1, ACTN1, SLK, SLCO4A1, RPS8, SYNGR2, HEG1, ADCY4, RPL7A, NET1, PBX1, ITGB4, SMAD9, LRRFIP1, ZNRF3, PKP4, DAAM1, AFAP1L2, LPCAT4, ZNF608, MET, BZW2, ADAM15, CST3, FAM110D, THSD7A, SPOCK1, DOCK11, DEGS2, LCN6, HLA-DPB1, ZFP36L2, SYNE1, SOCS3, ENG, CD34, NR5A2, RPS28, FABP5, SELP, EIF3L, TPST2, IFI27, RPL4, HOPX, FAM241A, EIF3D, TSHZ2, TSPAN13, MYC, TUBB6, SLFN5, GAPDH, KDR, TRIB1, AHNAK2, FXYD5, IFITM2, CTSH, RPS12, PLEKHO1, RPS18, ACKR1, NES, APCDD1, TSPAN1, NRN1, ADM5, RPL17, NQO1, CPVL, CCL23, ADAMTSL1, MALL, SAMHD1, RPL29, PLPP2, GFOD1, HLA-DRB1, PDIA5, CNN3, RALGAPA2, OLFM1, IL6, TES, SPHK1, LSR, TPD52L1, FRMD3, RPL7, SYT15, RPS2, ITM2A, SMAD1, BAG3, HIPK3, BRI3, EEF2, TESC, SCARB1, TM4SF18, RPL13, HACE1, CNKSR3, ATF4, SOX17, PMP22, LIMS2, PPP2R2A, OSBPL1A, DIPK2B, GIMAP1, SYNE2, RHOU, EIF4B, SELENOW, SELE, NUPR1, EIF2S3, EPHA4, TMEM255B, FGF2, RAMP3, MCUB, NAP1L1, LMCD1, SLCO2A1, HLA-DMA, DUSP23, TRIM25, SORBS2, CSTB, ACTG1, DPEP1, LIFR, RPS6, UGCG, EEF1B2, RSL1D1, RPLP0, ATP1A1, FAM13C, SPNS2, BACE2, CDC37, RPL10, SPTLC2, CLEC1A, SOD2, LDHA, RPS4X, HPCAL1, CD320, DDX21, RPS17, HLA-DMB, GSN, HSPA12B, ELOVL7, STING1, NOB1, IMPDH2, ICAM1, SERPINH1, RPS24, NOP53, NKTR, VWA1, PRMT1, TIAM1, PAXX, MRTFB, LEF1, MFSD2A, BCAP31, EIF3H, RPL3, ITGA6, C14orf132, PLCB4, GADD45A, VSIR, MOB2, SCN1B, AKR1C3, RPS9, GOLGA8B, SLPI, SOX4, SLC25A25, OAF, ENAH, TMSB10, FAM171A1, MCF2L, RPL32, FBXO31, KITLG, EPB41L3, CTSC, RPL36A, HRH1, CARHSP1, CYYR1, ADGRL4, PPP1R14B, RGS16, ZNF385D, TACSTD2, SPRY1, RPL5, MGMT, CLIC3, PDE10A, GNS, TXNIP, RPL8, HOXD9, HLA-DRA, DSP, SLC30A1, HLA-DPA1, JAM2, NAA10, SLC39A10, PTGDS
Column: supplementary_table_1.xlsx-DEG_All_clusters-Unnamed_32; supplementary_table_1.xlsx-DEG_All_clusters-Unnamed_40

Genes (309): NCOA7, CCL14, RFK, MINDY4, JUNB, DUSP1, MAGED2, DYNLL1, LITAF, EGFL7, ISYNA1, TSPAN5, SLC38A2, ARHGAP20, ABCG2, DNAJB1, ADIRF, ACKR3, LIMCH1, RAB38, FARP1, TNFAIP3, JUND, CD302, SMOC1, CSRNP1, C12orf75, MEDAG, ID3, ST6GAL1, BEX5, FMNL2, TFPI, SELENOP, LMNA, MAFF, GALNT15, COLEC12, CD9, SNX5, HES1, ARHGAP6, JMJD1C, NR4A1, KLF4, RND3, NUDT4, MAPRE2, CSF3, FAM167B, EGR2, DUSP5, OAZ1, NR2F1, MYL12A, JUN, DDAH1, KCNT2, SPARC, ADRB2, GADD45B, TMEM88, SCARA3, C1QTNF1, PGRMC1, NOSTRIN, TOMM7, CCN1, MCFD2, BEX4, CD14, C7, RPL27A, NFATC2, DKK3, NR2F2, PTGS2, TIMP1, ANXA1, CLU, MYADM, SIVA1, WWTR1, JDP2, ODF2L, CRIM1, DOK5, SERTAD1, SMARCA1, THYN1, NRP2, EMP1, HSPA8, PKHD1L1, CTHRC1, CAVIN2, CREB3L2, CHRM3, MPDZ, APOD, PDLIM2, CCDC80, PTPRE, PDE1A, HMGN3, MAFB, AKR1C1, NFATC1, PLCXD3, DUSP2, VAMP5, ID2, ANXA5, GALNT1, TIPE3, TAMALIN, PLPP3, SCUBE2, INO80C, GPRC5C, PROX1, CDO1, ID1, TPT1, YBX3, CREB5, B2M, ADGRG6, WFS1, ARHGDIB, TSPAN18, STC1, MMRN1, CDH11, FAM107B, ABHD6, BTG2, SCNN1B, EIF1, ADGRF5, PDE4B, SNRK, CHST1, EPB41L2, EGR1, RFTN2, IGFBP6, FOSB, RAB11FIP1, GPX4, ATL2, BHLHE40, FDX1, CEMIP2, PLAT, PRXL2A, QRFPR, NFKBID, MAOA, TMEM123, TSC22D3, BLCAP, SERPINE1, LAMA4, CCL2, CDKN1C, TGM2, POSTN, TEK, SGCE, PLAAT4, ZFP36, PPFIBP1, AKAP12, CTTNBP2, NPC2, CCDC68, C11orf96, ATF3, FOXC2, HIPK2, CFH, SNCG, TMOD1, FLRT2, MARCKS, C17orf58, LDB2, ALDH1A3, CXCL2, HSPB8, LAMB1, IL6ST, PDLIM3, AKR1C2, SPINT2, SLC2A1, NR4A2, IER2, SERPINB1, ITGA2, MARCKSL1, RAPGEF5, RFLNB, GJA4, VCAM1, CYP1B1, PDE7B, HBEGF, FMO2, GPM6A, FOS, RBP1, HMBOX1, BMX, MT2A, PPP1R15A, SDCBP, VWF, TSC22D1, BAIAP2, INMT, KIT, USP8, MME, BNIP3L, HRCT1, MEST, H2AX, AR, PNPLA2, CCND1, DDX3Y, MYL12B, ANXA2, VEGFA, PDK4, PXDC1, PER1, PPP1CB, CRTAC1, ANGPTL2, LRATD1, PLSCR4, PLA2R1, MGP, ERMP1, SRSF7, CRHBP, SUSD4, RASSF9, TCEAL2, KDM6B, WSB1, KLHL4, NDRG1, FSTL1, PIK3R1, BMP4, HIC1, EGLN3, MCL1, SYNM, CYP4X1, ARHGAP29, APOLD1, EFNA1, EMCN, CDKN1A, COTL1, EFEMP1, ARHGAP26, KLF2, RPS27, ITSN1, COL12A1, TMEM98, CLEC3B, HEBP1, UGP2, PRDX6, SLC2A3, GLS, SMTN, ALDH1A2, TOB1, CNTN1, GPRC5A, DDR2, DUSP6, TGFBR3, MYO10, PERP, SORBS1, CD63, THSD4, EGR3, SAT1, ACKR4, TMEM59, IER3, HHEX, DSTN, STXBP6, CLEC14A, NRARP, DNASE1L3, COL3A1, TSPYL2
Column: supplementary_table_1.xlsx-DEG_All_clusters-Unnamed_48; supplementary_table_1.xlsx-DEG_All_clusters-Unnamed_56

Genes (356): CYB5R3, NHSL3, NFIC, RRAS, FBLN2, MTSS1, ISLR, SULF2, LYVE1, SEMA6A, TFF3, MINDY2, NEURL1B, MESD, NT5E, FGR, TIE1, HBB, RCSD1, NTN1, VAT1, NDRG1, SRGAP1, TCIM, EPAS1, NPPC, VGLL4, RHOA, SH3BGRL3, PLK2, INHBA, HSP90B1, CDH23, SYNM, CALR, ZNF467, COL3A1, CTSL, WARS1, FBN1, PRCP, CYBA, CRYAB, TCN2, CALCOCO2, CYP20A1, SPATS2L, TSPAN5, ELK3, ATP2B4, ABCG2, SYNPO, BCAT1, HYAL1, IFI27, NUDT4, NPNT, BCL6B, ITPRID2, CD320, MAP4, FAM177A1, MAFB, PPIC, PTPN12, FRMD4B, FYN, ADAMTS9, UBN1, TIPE3, KCNN3, TLE5, BPTF, TPM4, LGALS1, IL32, RAI14, MGLL, CA8, CACNA1C, ACAP2, MMRN2, FGFR1, ZFHX3, CAST, SLC12A2, SYNE1, ELK4, PLEKHG1, SPTBN1, DYNC1H1, TSHZ2, ITGA10, CREB3L1, AGRN, OAS1, ST6GALNAC3, PROCR, KRAS, MKNK2, MEDAG, C21orf91, TEK, ATP1A1, LTC4S, TMBIM1, ATP8B1, GUSB, ITPRIPL2, HLA-A, RAP1A, MEF2C, GUCY1A1, TMSB10, EMP2, IRX3, PALM, COL6A2, CYP1B1, PACSIN2, BMP2, NES, EFNB1, NOS3, CD200, RIPOR1, TGFB2, TSPAN3, NR2F1, ITGA6, SH2B3, PLPP3, RXRA, SORBS3, CASKIN2, SMAGP, GPRC5C, RGCC, AFAP1L1, LCN6, ARPC1B, PTMS, STOX2, TRIOBP, BZW1, ARPC2, FAM3C, HYCC1, THSD4, FBXO34, FZD10, WNK1, TPM1, LTBP3, AFDN, PKM, RAMP2, DLGAP4, INMT, GNB1, NUCB2, CALCRL, ROCK2, SELENON, MEF2A, GYPC, HYAL2, PRSS23, GASK1B, MAF, ZMIZ1, VEGFC, KRT222, TSC22D1, EEA1, CAVIN3, ABI3, PLTP, ACKR4, NHERF2, GGT5, PSAP, RBP7, EDIL3, ARL4C, JAG1, DST, TIMP2, TNS2, SMTN, CCDC69, PLAC9, ODC1, PODXL, TCF15, DAB2IP, PTPN14, SDCBP, ARHGAP35, APLNR, ANO6, PCDH15, IGFBP5, SMARCE1, NR3C1, SVIL, MAP3K1, WASF2, HPCAL1, HS3ST1, IFI6, TMTC1, SMOC1, HSPA12B, C1orf21, PECAM1, RDH10, EPB41L2, TLL1, MDFIC, EHBP1L1, MSRB3, CRIP2, FXYD6, HDLBP, PTPRG, EML4, SH3PXD2A, DIAPH1, SMAD5, EMP3, CAPN2, LRRFIP1, STC1, CA4, ALDH1A2, HECW2, C1QTNF2, FSCN1, AP1S2, S100A11, TSPAN14, CADPS2, F2R, CTNNA1, TANC2, LAMB2, ARL4A, PCDH12, ZEB1, FLT1, S100A10, PPP2R5A, APOLD1, PLEC, UTRN, MARCKS, YWHAH, MSN, TPST2, CSF1, SEMA3A, CEMIP2, INSR, PTPN5, DUSP5, REEP3, SH2D3C, RNASE1, TMOD1, FOXP1, CLIC4, SH3BP5, TGM2, FLRT2, ZBTB7C, CD9, FLNC, ADD1, PDIA3, SERPINB6, COL18A1, TNXB, PKP1, ADIRF, PMEPA1, COL6A1, ADAMTS5, CD55, IL33, APLP2, TLN1, RHOC, UCP2, TIMP3, SLCO2A1, THBD, PLEKHO2, NET1, HTRA1, SLK, PCDH7, GLUD1, KLF13, TTC9, SEMA3D, CTSH, APOD, EPHX1, CCND1, ARHGEF15, CRTAC1, DOCK6, MRAS, KANK3, AQP3, HEG1, RAPGEF5, OLFML2A, ISYNA1, DDIT4, NR2F2, ANXA2, PEAK1, INPP1, AMOTL1, LRATD1, PLAT, EHD2, CRIP1, KIF1C, IGFBP6, SH3BP2, ASAP1, RAMP3, ADD3, PLVAP, APP, PGM5, TSPAN18, PLXND1, TIMP1, ESYT2, PTHLH, EPHB4, ITGA9, LIMA1, CALM1, DLL1, GSN, LYPD5, ENDOD1, MALL, KLF12, HIPK2, ADAM15
Column: supplementary_table_1.xlsx-DEG_All_clusters-Unnamed_64; supplementary_table_1.xlsx-DEG_All_clusters-Unnamed_72

Genes (300): DPH3, CXXC5, TCN2, SRGN, CALM2, PHLDA1, NAMPT, CEP15, HLA-DRB1, ADAMTS6, DLC1, KLF10, CD151, PELI1, FHL1, CAV2, ARPC2, DES, TUBB6, MT1X, MSX1, TUBA1B, UGCG, MT1E, HSP90AA1, PLAUR, RCAN1, TPM1, THSD4, UBE2D3, PDLIM4, FAM107A, SPRY1, PTGS2, ADAMTS9, PI16, NFATC2, SSR4, SLC2A3, VWF, CLTB, CEBPD, CD81, DYNLT1, KLF9, IGFBP7, SNTB2, MSN, H3-3B, TUSC1, CCN2, STX12, NDUFB8, TAGLN2, NHERF2, MAP3K8, DDAH2, ZEB1, SLC25A25, UBALD2, TRIB1, MMP2, BMPR2, TPM2, ISG15, LDHA, MCL1, HLA-B, MYH11, BST2, SYNPO, MYL9, FGL2, GPRC5A, MGP, HOMER3, PLN, MYL12B, ARID5A, TCIM, SRSF3, CD164, RASD1, PGRMC1, BMP6, ANXA1, SPARC, ABI3, TUBB4B, CREB5, B4GALT1, AP1S2, EGR3, AIF1L, ACTA2, EIF3I, CSRP1, PTGDS, AR, THBD, LMNA, DUSP5, BIRC3, MAFF, CD63, PLS3, TIMP1, FOSL2, ZYX, SH3BGRL3, C2CD4B, NECTIN2, DCUN1D3, IFIT1, HYAL2, PDLIM7, EGR1, CFL1, PROCR, CLU, SLC6A6, MYC, ITPRIP, KPNA2, EDN1, MT1A, TAGLN, MYLK, IL32, MYL6, SMIM12, ENG, TUBA1C, SOCS3, ACTB, NEDD9, DDX21, TNFRSF12A, NES, RGCC, PPP1CB, CCND1, CDKN1A, TM4SF1, MYL12A, MT2A, ACTG2, EMP1, HES1, PLPP1, SHISA5, HSPH1, BHLHE40, BTG3, PFDN2, PKIG, SLCO2A1, ABL2, ATF3, LIPA, FGR, CAP1, COL4A2, RHOC, YWHAG, PXDC1, TSC22D2, CHSY1, NNMT, S100A11, CLIC4, CD44, CALM1, RGS5, RERGL, NR4A1, CCT7, CTSZ, ARF6, TSC22D1, WEE1, FLNA, ELOC, MIDN, PTHLH, CRIP1, GADD45B, HSPB1, ACTN4, PPP1R14A, CRYAB, SKIL, PNP, CITED4, MAP1B, MRPL33, PDLIM5, NOS3, PTMS, PDLIM1, SERPINE1, MALL, ATP1B3, SGK1, RTN4, S1PR1, IGFBP6, NET1, MT1M, FOSL1, IFI6, TNFRSF10D, EIF4A1, NRGN, SPOCK1, TUBA1A, RASL10A, CDV3, NDUFS5, ITPKC, PDLIM3, GAPDH, TCEAL4, APOLD1, AQP1, MAP1LC3B, GJA1, IFI27, DSTN, SERTAD1, CALD1, EHD2, DKK3, GASK1B, IER5, ACTN1, VCL, RAN, SRSF2, GADD45A, KRT19, GSTO1, ACTG1, PKM, ADAMTS1, SLC12A2, CLIC1, LMCD1, ZBTB16, DNAJA1, PGM2L1, NFIL3, LDLR, CNN1, CCL2, NFKBIA, CX3CL1, C11orf96, GPR4, EMP3, FSTL1, NHP2, ETS2, PTMA, ANXA2, PTGIS, FAM110D, ACKR3, MYADM, PFN1, TPM4, COL21A1, KLF4, MAT2A, ADAMTS4, CCN1, WARS1, CNST, BAG3, CDH13, ARPC5L, STOM, CD9, MEX3C, CHLSN, AKAP12, PALLD, NDUFA11, TES, OCIAD2, ARID5B, VAPA, ATP1A1, POMP, TIPARP, DYNLL1, YPEL2, PIM1, FXYD5, CSRNP1
Column: supplementary_table_1.xlsx-DEG_pc-A-EC-pc-A-EC_Compare_erectile_dysfunction_ECs_vs_normal_ECs_using_combined_ED_ED_DM_and_ED_nDM

Genes (284): PCMTD1, TMEM100, EP300, WDR48, FNBP1, IGFBP4, NPR3, APOL3, DIAPH2, MYRIP, GIMAP1, RNF125, ARL4A, SMAD1, CDC42BPB, PIK3IP1, ADRA2C, HIF3A, CCNL2, MGLL, MIA3, RESF1, DYNC2I1, FILIP1, LIMA1, BTN3A2, HLA-C, LDB2, CPNE3, NOS1AP, ENPP2, USP53, MAP3K4, IGFBP3, CLDN5, RBM38, CENPC, AFDN, HOXD9, KAT2B, FAM124B, IGF2, MAFB, ZFP36L1, CERT1, DAP, CEP68, MIS18BP1, FAM89A, C1orf21, PPIP5K2, POLE4, EGFL7, GPR146, NSD3, MAP3K1, JUP, PPP4R1, PLK2, ERAP2, HOXA5, ACE, PSORS1C1, EFCAB14, AFAP1L2, FABP5, SFSWAP, RAPGEF5, POSTN, SUPT16H, ATOSA, OLFML2A, MECOM, SUCO, STX16, CEP57, RALBP1, CAPN7, ARRDC3, IRF2, PAPSS2, BAZ2B, FRMD4B, SYNE2, S100A4, PHACTR4, SCAPER, MBTPS1, LIFR, ANAPC5, GFOD1, YPEL3, MYOF, CD2AP, CREBBP, CPNE1, GPM6B, RSBN1L, GIMAP8, MCTP1, PLLP, SENP7, PLXDC2, PNRC1, RSRP1, CXCL12, SKAP2, NIN, MMP24OS, RNF213, RPS6KA5, CTSH, THSD7A, WASF2, HEY2, CALCOCO2, TRAPPC6A, SELENOP, TNRC6B, GPIHBP1, SMARCC2, CHRM3, GBP4, EZH1, PMEPA1, GIMAP7, EFNA1, RBM22, HLA-A, PIBF1, INSR, SULF2, EEF2K, PSMD2, CSGALNACT1, URI1, BTN3A1, ITPR2, POLR2C, FNBP4, HLA-F, H4C3, SHE, CCDC50, CEP170, MYO5C, ANKRD13A, CYYR1, DOCK1, VPS4B, FCHO2, PRMT1, NAA38, HUWE1, BTNL9, RPS9, BRD3, TMOD3, NOTCH4, L1CAM, DSG2, SRSF7, EPC1, RAF1, IL33, CAST, VEGFC, ARFGEF1, SGIP1, RALB, PHF20, CTTNBP2NL, ATP6V1F, TNFSF10, SHPRH, ACACB, HOXA9, INHBB, GNG11, DGLUCY, RBP7, PCNX4, FAXDC2, GUCY1A1, MAP4, BRWD1, CLK1, GPRIN3, VPS13C, TNRC18, ARHGAP26, ZC3H6, MALT1, WNT4, GCHFR, XPC, OBI1, GJA4, DDIT4, ARHGAP24, TGFBR2, RAPGEF1, GIMAP4, CSPP1, MRTFB, CRCP, TRIM8, ITGB5, SRPRA, SOX18, LBR, TJP1, EFNB2, SLFN5, KITLG, PDCD4, FOS, TACC1, LAP3, ARHGAP29, PCMTD2, PCSK5, GIPC2, TNKS2, PTPRM, PLCB4, DLL4, CIRBP, PSMB9, ANK1, HSD17B12, CTCF, ANKRD29, MYCBP2, HHEX, RFC1, FLT4, CD320, SPARCL1, RBM6, SLTM, HLA-DRB5, TTC3, TXNIP, TCP11L2, SIRT7, HLA-E, TMEM273, MYO10, EEA1, NTPCR, USP46, NEBL, FTL, BPTF, CYB561, NSG1, CEP85L, PRKD3, NCK1, EHBP1, NSMCE3, LMO2, SEMA3G, DCN, METRNL, GON4L, USHBP1, RASA2, CAVIN2, CHD6, CFH, CRYBG3, APOD, JUN, PLVAP, KCNN3, GALNT15, CIMAP1B, UTRN, AHNAK, F8, SCNN1B, CLEC14A
Column: supplementary_table_1.xlsx-DEG_pc-A-EC-Unnamed_8

Genes (213): EIF3I, SGK1, TAGLN2, PHLDA1, BMP6, NHERF2, PNP, LDHA, TUBA1B, CCND1, AP1S2, EIF4A1, PPP1R14A, ACTN1, FXYD5, PLN, MAFF, EGR3, LMNA, PGM2L1, SPOCK1, FAM107A, DLC1, S100A11, NOS3, PXDC1, ATP1A1, NES, LDLR, CALM1, KLF9, MYH11, RHOC, NHP2, TNFRSF12A, MRPL33, TUBA1A, CLU, IFIT1, GASK1B, CCL2, TUBA1C, FLNA, SHISA5, ACTA2, PTGDS, PKM, RGS5, ENG, CCN2, TUBB6, ACTB, TIPARP, SOCS3, HYAL2, ADAMTS4, CD44, NFATC2, CTSZ, PTMS, MT1E, ZYX, CD63, PROCR, AQP1, NECTIN2, BST2, CLIC1, EDN1, PTGIS, PFDN2, MAP1LC3B, RAN, NDUFS5, IGFBP7, BTG3, NRGN, NDUFB8, APOLD1, IFI6, ARID5A, MYL12A, DSTN, ITPKC, TCEAL4, VAPA, HSP90AA1, WEE1, THBD, ADAMTS9, MYL9, BAG3, CRYAB, PDLIM4, PPP1CB, PLAUR, CD81, CDH13, TRIB1, S1PR1, TIMP1, HLA-B, ITPRIP, VCL, ISG15, TES, MYC, SERPINE1, PTGS2, KPNA2, PALLD, HSPB1, STX12, SLC12A2, KRT19, HLA-DRB1, EGR1, PTHLH, ABL2, NEDD9, MT1X, PDLIM1, THSD4, TCIM, BIRC3, MYL12B, GAPDH, CX3CL1, C11orf96, ABI3, WARS1, ACTN4, ANXA1, ADAMTS6, GPR4, TCN2, CSRP1, IFI27, SH3BGRL3, MT1A, CAV2, SRSF3, CHLSN, CITED4, CHSY1, MCL1, RGCC, PFN1, ATP1B3, RTN4, ACTG1, MALL, SERTAD1, TUBB4B, PLPP1, CDV3, FHL1, SYNPO, CD9, IL32, SPARC, CCN1, CSRNP1, SLC25A25, MAP1B, GADD45B, ACTG2, FOSL1, TAGLN, BHLHE40, PDLIM5, MYADM, GSTO1, POMP, TPM2, SLCO2A1, TPM4, EMP3, RERGL, ADAMTS1, NAMPT, ARF6, CDKN1A, DYNLL1, NFKBIA, H3-3B, MIDN, CLIC4, KLF10, PDLIM7, SMIM12, PI16, GPRC5A, PTMA, EMP1, CALD1, C2CD4B, MYL6, SLC6A6, SLC2A3, DKK3, CALM2, CNN1, CREB5, DUSP5, MT2A, MT1M, ANXA2, SRSF2, TPM1, NET1, CFL1, FOSL2
Column: supplementary_table_1.xlsx-DEG_pc-A-EC-Unnamed_16

Genes (141): FILIP1, HLA-E, MYO5C, CTSH, PIK3IP1, SMAD1, CLK1, MYRIP, JUN, TMOD3, VPS13C, UTRN, DSG2, CHRM3, GIMAP7, PLXDC2, ERAP2, LIMA1, SUCO, AFDN, HLA-C, GIMAP8, CRCP, SEMA3G, WNT4, TTC3, ADRA2C, SOX18, ZFP36L1, NIN, RAPGEF5, APOD, KAT2B, DLL4, CLEC14A, HHEX, AHNAK, CEP85L, PTPRM, HOXA9, POSTN, HSD17B12, WASF2, PLLP, FLT4, GFOD1, FABP5, EZH1, RBM6, HOXD9, GUCY1A1, TRIM8, FAXDC2, BTN3A2, MAP4, ITPR2, PNRC1, ACACB, MGLL, METRNL, PAPSS2, TACC1, SCNN1B, GNG11, CAPN7, ARHGAP24, GIMAP4, SYNE2, CIRBP, FTL, BAZ2B, BTNL9, HLA-A, EFNA1, THSD7A, ANAPC5, ARL4A, FAM124B, TCP11L2, TMEM273, SENP7, IRF2, PLK2, DDIT4, GPR146, EGFL7, CTTNBP2NL, HIF3A, GCHFR, POLE4, ENPP2, HOXA5, GPRIN3, IGFBP3, SPARCL1, NSG1, IL33, USP46, IGF2, HLA-F, CLDN5, CSPP1, NPR3, SULF2, TGFBR2, TJP1, MCTP1, MYO10, CAST, IGFBP4, ANK1, ACE, TNFSF10, CRYBG3, H4C3, TXNIP, GJA4, HEY2, EFNB2, ANKRD29, CD320, MRTFB, RALB, GIMAP1, HLA-DRB5, TMEM100, PLVAP, INHBB, BTN3A1, ARHGAP29, CXCL12, RPS9, CYYR1, LMO2, SHE, PSMB9, VEGFC, C1orf21, GALNT15, GPM6B, GPIHBP1
Column: supplementary_table_1.xlsx-DEG_pc-A-EC-Unnamed_24

Genes (589): STOM, PEA15, JAG1, TRIB1, LCN6, IGFBP7, PICALM, RGCC, TFG, VSIR, LAPTM4B, MIDN, CYYR1, TPM2, PLS3, JUNB, TMSB10, FLT1, CNN2, TAMALIN, MXD4, ATF3, MGAT1, CHD1, RGS5, ZMIZ1, HSPA1B, ANKRD28, PAXX, DIAPH1, MAFF, ARFGAP3, NFKBIA, TRMT10C, LTBR, SBDS, INSR, BST2, GPRC5B, BTNL9, FNIP2, SORBS2, CD300LG, CDC42EP2, IFI16, RBP7, PLCG2, CD320, H1-10, CDC42, RTN4, UBALD2, ICAM1, ISG15, PPP1R15B, PCDH1, ZBTB10, TIMP3, CALCRL, KLF7, ACTA2, ADAMTS9, FOSB, CAPNS1, MT1A, CHSY1, SEMA3G, KLF11, MCF2L, ADAMTSL1, EML4, ESAM, BCL2L1, PTPRG, FGR, PKN3, TPM3, DDX21, TUBB2A, GADD45B, ZNF580, BSG, ZNRF1, USP54, PSMB5, IFNGR1, TM4SF1, PLCB1, TBCB, ANXA1, AGPAT2, HERPUD1, NIBAN2, PARP14, GSE1, NADK, IRF7, RDX, FGF2, PDGFD, TNFAIP1, VMP1, ETS1, FKBP9, XAF1, DCLK2, SERTAD3, VWA1, ARID5A, IFI44L, RFTN1, MT1X, SLC25A5, TMEM70, INSIG1, UBC, IFI27, OSTF1, COL4A1, RYBP, LARP1, CDC37, AHCYL1, CSNK1A1, ACTR3, HLA-B, VCL, JMJD1C, PDK4, STAT3, VEGFC, MAP1B, LGALS9, GOLGA8A, BTG1, LDHA, LIFR, CDK2AP1, CD200, GOLPH3, XRN2, TUSC3, RTL8C, SPRY1, TSSC4, MT2A, IFITM1, MAP3K8, TSPAN14, THBD, SAV1, KRAS, KLF10, FAM107A, MT1M, LSG1, PPP1R12A, TUBA1A, PTP4A1, JAM2, HIPK3, HES4, MYL6, ITPRID2, BAG3, TPM1, CNDP2, THSD7A, TUSC1, CXCL12, CD99, ZBTB16, IDI1, PLAUR, RUNDC3B, KLF2, FOXO3, DIPK2B, ITGB1BP1, SGK1, FAM89A, DES, GPCPD1, GJA1, ARL15, RSU1, ODC1, FDFT1, PTP4A3, HNRNPF, CARHSP1, TCIM, TAGLN2, HYAL2, SERTAD1, PSENEN, CASKIN2, ADAMTS4, PER1, HEG1, PSMC1, PLK3, EIF4G3, MDFIC, GNB1, NFIL3, STING1, ELOC, MYO1C, PELO, SLC52A3, FBLIM1, MAT2A, PGM2, AKIRIN1, STX12, LMCD1, RRAGA, LRRC8A, CCL2, CCNY, UPP1, BZW1, CKLF, ADCY4, NQO1, GSN, TSPAN13, MAST4, NES, PDHB, ARPC1B, NXT1, DUSP1, FAM110D, EIF1, UGCG, VAT1, TPM4, EDNRB, SLC39A10, HSP90AA1, SNAI1, ZNF24, BHLHE40, TMEM184B, METAP2, GFUS, FURIN, ACTB, NKTR, MCL1, ID1, HNRNPK, FKBP5, ERC1, ACBD3, MTRF1L, DUSP6, ZYX, SOCS3, EPAS1, TGFB1I1, ITGA1, HNRNPDL, GAPDH, APLP2, ENPP2, LSR, TIPARP, GPATCH2L, EIF2AK2, RHOC, CXCL2, CPM, PTMA, PPA1, CX3CL1, CYCS, AP1S2, PFN1, RAN, FBLN2, DDAH2, CDC42EP4, IFITM2, SLCO4A1, RAC1, TNFRSF12A, SRGN, NOLC1, TNS2, ADAM15, IFIT3, STMN1, ZNFX1, HSPA2, BCLAF1, SREBF2, RNPS1, HELZ2, FEM1C, RAB2A, BTG2, HNRNPA0, CEBPG, IL27RA, ATOH8, SARAF, CD81, CFAP20, SFPQ, NPDC1, ASS1, FRZB, COX17, CCN1, G3BP1, KYNU, H3-3A, ARHGAP5, TMEM178A, ARPC2, ITM2A, DEGS2, MYC, LUZP1, MYL9, PNP, RASGRF2, ENTPD1, PLEKHF2, CPNE2, SAT1, GPX1, KPNA2, OCIAD2, PITPNC1, IER2, RASGRP3, FAM177A1, TPST2, PPIC, TMEM165, CCN2, AKAP13, BCAM, NOS3, PPP1CB, SYBU, APOLD1, IFI6, ELOVL7, NEDD9, HBEGF, CLIC4, POMP, ANKRD29, ATP1B3, BNIP2, MAPK1IP1L, IFITM3, SHISA5, CTSH, EMCN, IQGAP1, ADAMTS6, AIF1L, YWHAQ, SWAP70, SLCO2A1, TSHZ2, DDX5, TES, FAM171A1, PIK3R3, ACTG2, CPEB4, LRRFIP1, TMEM204, YBX3, CDH11, MYH11, APP, PTPRB, SLFN5, CDA, PLLP, SRSF10, ARF6, SLK, TUBB4B, HEY1, SRP14, GADD45A, CPLX1, ITPRIP, EIF4A1, GPIHBP1, WEE1, LMNA, SOX17, YWHAZ, TUBA1C, PPP1R15A, SCML1, DPH3, MEF2A, FILIP1L, JAG2, NR4A1, MET, TNFRSF10D, COL21A1, CD93, PCGF2, KHDRBS1, HSPA12B, S100A11, MYADM, ANXA3, DNAJA1, PRSS23, EVL, ACTR2, AHR, DBNL, C11orf96, H3-3B, ZEB1, ADGRL4, TMEM259, CDKN1A, PPP1R14A, ITPKC, EGLN2, ABCB1, GMNN, APCDD1, MCC, RHOB, CRYBG3, RBBP6, DNTTIP2, LAMA5, MX1, ATP1A1, DNAJC15, RAB5A, PDLIM5, YPEL2, ID3, SOCS2, FOSL1, ALPL, IRF2BPL, CLTB, YWHAH, TRIM16, RALGDS, KLF13, TAGLN, SPATA13, IL3RA, MAP1LC3B, CDC42EP3, UBE2D3, FKBP1A, TUBB6, MEA1, PHLDA1, KLF4, KLF9, ETS2, NAMPT, SELENOW, SLC2A3, CTNNB1, PER3, GADD45G, DIS3, ELOVL1, MLEC, EIF5, EMP1, TUBA1B, UACA, IER5, ST6GALNAC1, EIF1B, ABL2, YRDC, KDM6B, NOP58, NFE2L1, JUND, IL6, CEBPD, FOSL2, HLA-DRB1, CAV2, SCARB1, LPCAT2, C2CD4B, HLA-DRB5, PRDM1, PDLIM1, NFKBIZ, ARPC5L, FOS, CHRAC1, BAZ1A, RGS16, MRPL33, NHERF2, HNRNPAB, RHOA, EGR3, TAF7, MRFAP1, GLUL, MSX1, SPARC, RAB5C, TSC22D1, HSPA5, PIM1, CPNE8, PTGDS, ZFP36, CSRNP1, RAPGEF2, NECTIN2, LDLR, STC1, TTC1, A2M, EHD4, RAMP2, DLC1, ARHGAP18, CALM1, B3GNT5, SLC25A25, SH3BGRL3, PTP4A2, CFL1, PLPP1, RRAS, DUSP5, UBE2J1, IFIT1, RNF145, BCAP31, SMIM10, MALL, GRAMD1A, LIMS2, TOPORS, LAPTM4A, ACTN4, EIF4G1, IGFBP2, COBLL1, ELF1, PML, GNAS, MEX3C, PALMD, ATP5MC3, MT1E, PGK1, TBC1D1, CRIP2, SPRY4, AQP7, ACTG1, ADAMTS1, SERPINH1, CCNL1, MEF2C, C1orf54, EGR1, AQP1, PRXL2C, FGL2, CWC25, CITED4, ZFAND5
Column: supplementary_table_1.xlsx-DEG_pc-VcapA-EC-pc-VcapA-EC_Compare_erectile_dysfunction_ECs_vs_normal_ECs_using_combined_ED_ED_DM_and_ED_nDM

Paper: PMC10831540 (part 1 of 3)
